Paper: PMC9296003 (part 1 of 3)
Source: Rummagene, which extracts columns of genes from supplementary tables. Genes are given as human symbols even where the study used another organism, and not in the table's order.

Column: supp_gad.348982.121_Supplementary_Table_S1.xlsx-PeakCall_EPC1-PHF1_FLAG_K562-ENSEMBL; supp_gad.348982.121_Supplementary_Table_S1.xlsx-Partitions_EPC1-PHF1-FLAG-Unnamed_19
Caption: Supplemental Material
Genes (2459): AACS, AARS2, AATF, ABCB10, ABCC1, ABCC4, ABCG2, ABHD14A, ABHD17C, ABITRAM, ABRACL, ACAA1, ACACA, ACAT1, ACBD6, ACHE, ACOT7, ACSL1, ACTG1, ACTL6A, ACTL6B, ACTN1, ACTN2, ACTR3B, ACVR1, ACVR1C, ACVR2B, ADAM11, ADAM23, ADAMTS10, ADAMTS13, ADAMTS2, ADAMTSL4, ADAR, ADARB2, ADCK2, ADCY1, ADCY9, ADCYAP1, ADCYAP1R1, ADGRA3, ADGRB1, ADGRB2, ADGRG6, ADGRL1, ADIPOR2, ADISSP, ADNP, ADNP2, ADO, ADORA2A, ADORA2B, ADPGK, ADPRS, ADSS1, ADSS2, AEN, AFAP1, AFF3, AFG3L2, AGAP1, AGBL3, AGK, AGL, AGO2, AGO3, AGPAT2, AGPAT3, AGPAT5, AGTPBP1, AHCTF1, AHCY, AHCYL1, AIF1L, AIFM2, AIMP2, AK4, AKAP1, AKAP12, AKAP7, AKR1A1, AKT2, AKT3, ALDH2, ALG10, ALG10B, ALG8, ALKBH3, ALPL, AMD1, AMIGO1, AMOTL2, AMPD2, ANAPC10, ANKIB1, ANKMY1, ANKRD11, ANKRD12, ANKRD13B, ANKRD28, ANKRD30BL, ANKRD37, ANKRD40, ANKRD52, ANKS1B, ANO7, ANXA4, ANXA6, AOPEP, AP2S1, AP3D1, APBB1, APC, APEX1, APH1B, APPL1, APPL2, APRT, ARFRP1, ARGLU1, ARHGAP10, ARHGAP11A, ARHGAP22, ARHGAP23, ARHGAP33, ARHGAP8, ARHGDIA, ARHGDIG, ARHGEF1, ARHGEF10, ARHGEF17, ARHGEF19, ARHGEF3, ARID1A, ARID1B, ARID4A, ARL14EP, ARL2, ARMC10, ARMC6, ARMH4, ARRDC2, ARRDC3, ARSG, ARVCF, ASAP1, ASAP2, ASB10, ASB13, ASIC1, ASL, ASNS, ASPHD1, ASPNAT, ASPRV1, ASPSCR1, ASXL1, ATIC, ATL2, ATOH7, ATOX1, ATP1A1, ATP1B1, ATP1B3, ATP2A2, ATP2B2, ATP5F1E, ATP5MC2, ATP6V1H, ATP8B1, ATXN10, ATXN2, ATXN7L3B, AURKB, AVEN, AXIN1, AZIN1, B3GALNT1, B3GALT6, B3GAT3, B4GALNT1, B4GALNT4, B4GALT2, B4GALT3, B4GALT5, B4GALT7, BACH1, BACH2, BAG2, BAHCC1, BAIAP2, BAIAP2L1, BANF1, BARHL1, BATF3, BAZ1A, BAZ1B, BBS5, BBS7, BCAP29, BCAR1, BCAR3, BCAT1, BCL11A, BCL2, BCL2L11, BCL7A, BCL7B, BCL7C, BCLAF1, BCR, BDP1, BEAN1, BEGAIN, BEND6, BHLHE40, BHLHE41, BID, BIRC5, BLMH, BLTP2, BLTP3A, BMAL2, BMI1, BMP1, BMP6, BMP8A, BMP8B, BNIP2, BOK, BOLA3, BOP1, BPHL, BPNT2, BPTF, BRD4, BRD9, BRWD1, BTAF1, BTBD1, BTBD2, BTF3, BTF3L4, BTNL9, BUB1B, BUD23, BYSL, BZW2, C10orf95, C15orf61, C18orf21, C19orf12, C1QBP, C1QTNF2, C1QTNF3, C1orf198, C1orf21, C1orf53, C22orf39, C2CD2, C2CD4B, C2orf68, C2orf69, C2orf72, C3orf70, C4orf36, C4orf51, C5orf15, C5orf24, C6orf136, C8orf58, CA4, CABP1, CACNA1B, CACNA1C, CACNA1I, CACNA2D3, CACNG2, CAD, CALM1, CALM2, CAMK2G, CAMK4, CAMKK1, CAMKK2, CAMKV, CAMTA1, CAND1, CAND2, CANX, CAPZB, CARD10, CARMIL2, CASD1, CASKIN1, CASZ1, CATSPERZ, CBARP, CBLN1, CBR3, CBS, CBX2, CBX3, CBX8, CCDC102A, CCDC117, CCDC125, CCDC134, CCDC138, CCDC146, CCDC169, CCDC40, CCDC85B, CCDC85C, CCDC86, CCDC88C, CCDC97, CCNA2, CCNB2, CCNJ, CCNO, CCSAP, CCT2, CCT5, CCT7, CD151, CD302, CD320, CD44, CD55, CD63, CD81, CD83, CDC27, CDC42EP1, CDC45, CDC7, CDCA7, CDCA7L, CDH15, CDH22, CDHR3, CDK10, CDK2AP1, CDK5R1, CDK6, CDKL1, CDKN1A, CDKN2AIP, CDT1, CDV3, CDYL, CDYL2, CEBPD, CECR2, CELF2, CELF4, CELF5, CENPM, CENPS, CENPV, CEP104, CEP131, CEP135, CEP192, CEP350, CEP63, CEP68, CEP95, CERCAM, CERS1, CERS2, CERS6, CFAP97, CFD, CFDP1, CHAC1, CHAF1A, CHAF1B, CHAMP1, CHD1, CHD7, CHD9, CHFR, CHGB, CHN1, CHRAC1, CHRFAM7A, CHRM1, CHRNA5, CHST10, CHST14, CHSY1, CHSY3, CHTF8, CIBAR2, CILP2, CIRBP, CIRSR, CISD3, CITED2, CKAP2, CKAP4, CKAP5, CLCC1, CLCN7, CLEC11A, CLEC2L, CLEC3A, CLK3, CLMB, CLN6, CLNS1A, CLPSL2, CLPTM1L, CLSTN1, CLTC, CLTCL1, CLUH, CLYBL, CMBL, CMIP, CMSS1, CMTM7, CMTM8, CMTR1, CNBP, CNIH1, CNOT12, CNOT4, CNOT6, CNOT8, CNTNAP2, COA4, COA6, COA7, COG1, COL15A1, COL18A1, COL19A1, COL23A1, COL24A1, COL4A1, COL6A5, COLGALT1, COMTD1, COQ10A, COQ2, CORO2A, COX18, COX20, COX5A, CPD, CPEB1, CPLX1, CPLX3, CPNE7, CPSF6, CPSF7, CPT1A, CPZ, CRCP, CREB3L1, CREBBP, CREBZF, CRELD1, CRH, CRHR2, CRKL, CRLF1, CRTC1, CS, CSE1L, CSNK1G2, CSPG5, CST3, CTBP2, CTDSP2, CTF1, CTNNB1, CTPS1, CTSC, CTSH, CTTN, CTU1, CUEDC1, CUL2, CUL4A, CUX1, CWH43, CXCL2, CXCL3, CXXC4, CYB561, CYFIP1, CZIB, D2HGDH, DAXX, DBH, DBN1, DBNDD2, DBX1, DCAF1, DCAF11, DCAF12, DCAF4, DCAF6, DCAKD, DCBLD1, DCTD, DCXR, DDAH1, DDI2, DDRGK1, DDX10, DDX18, DDX21, DDX54, DEDD2, DEF8, DEGS1, DEK, DENND10, DENND3, DENND4B, DENND5A, DENND5B, DEPTOR, DEUP1, DGCR2, DGCR6L, DGCR8, DGKH, DGKZ, DGUOK, DHCR24, DHRS13, DHX30, DHX33, DHX9, DIABLO, DIDO1, DIMT1, DIP2A, DIPK1B, DISP3, DLG5, DLGAP3, DLK2, DLL1, DMTF1, DNAH14, DNAH5, DNAJB6, DNAJC1, DNAJC6, DNLZ, DNM1, DNM3, DNMT3A, DNPH1, DOC2A, DOCK6, DOCK7, DOK1, DONSON, DOT1L, DPH5, DPY19L3, DPYD, DPYSL2, DPYSL4, DRC5, DRC8, DSCC1, DST, DTD1, DTNBP1, DTX4, DTYMK, DUS2, DUS3L, DUSP1, DUSP23, DUSP28, DYM, DYNC1LI1, DYNC2I2, DYRK1A, E2F5, EARS2, EBNA1BP2, EBPL, ECHDC3, ECPAS, EDAR, EDF1, EEA1, EEF1AKMT1, EEF1B2, EEF1D, EEF1E1, EEFSEC, EFHB, EFNA2, EFNA5, EFR3B, EFTUD2, EGLN3, EGR4, EHD1, EI24, EIF2B4, EIF2B5, EIF2S1, EIF3A, EIF3B, EIF3D, EIF3E, EIF3H, EIF4E, EIF4E3, EIF4EBP1, EIF4ENIF1, EIF4G1, EIF4H, EIF5A, ELK4, ELMO1, ELMOD1, ELOB, ELOVL1, ELOVL3, EMC1, EMILIN2, EMX1, EN2, ENAH, ENO1, ENO3, ENOPH1, ENOSF1, ENPP1, ENTHD1, ENTR1, EP300, EP400, EPAS1, EPB41, EPC1, EPC2, EPHA10, EPHA8, EPHB3, EPHB4, EPM2A, ERBIN, ERI3, ERICH1, ERLIN1, ERMARD, ERO1A, ESD, ESPN, ESR2, ETFB, ETNK1, ETS2, ETV3, ETV4, EVI5L, EVX2, EWSR1, EXOSC10, EXOSC2, EXOSC3, EXOSC4, EXOSC6, EXPH5, EZH2, FABP6, FADS3, FAHD2B, FAM107A, FAM110D, FAM124A, FAM13A, FAM168B, FAM171B, FAM174C, FAM181B, FAM20B, FAM20C, FAM216A, FAM241A, FAM3C, FAM53A, FAM76A, FAM78A, FAM78B, FAM86B2, FANCE, FANCF, FANCI, FAR1, FASN, FASTKD4, FAT1, FAXC, FBRSL1, FBXL16, FBXL3, FBXL4, FBXL6, FBXO21, FBXO30, FBXO36, FBXO4, FBXO45, FBXO5, FBXW8, FDX1, FEN1, FERMT1, FGF2, FGF9, FGFBP3, FGFR1, FGFR3, FGFR4, FHDC1, FHOD3, FIBCD1, FIP1L1, FJX1, FLT4, FLVCR1, FMNL2, FNDC5, FNTA, FOSL2, FOXD1, FOXD2, FOXE1, FOXK1, FOXN3, FOXN4, FOXO3, FPGS, FRG2, FUCA2, FUS, FUT4, FXN, FZD8, G3BP2, G6PC3, GABBR2, GAL, GALNT1, GALNT12, GALNT2, GAR1, GARNL3, GARS1, GART, GAS2, GATA5, GATAD1, GATD1, GBA3, GBX1, GBX2, GCFC2, GCSH, GDI2, GEMIN4, GEMIN7, GFM1, GGA2, GGA3, GGPS1, GHITM, GIGYF1, GINS1, GJC1, GLB1L3, GLE1, GLIS2, GMDS, GMEB2, GNAL, GNAZ, GNB1, GNB4, GNPDA1, GNPDA2, GNS, GOLGA4, GOLGA7B, GOLGA8A, GOLIM4, GOLM1, GORASP2, GOT2, GPBP1, GPC5, GPC6, GPR156, GPR158, GPR161, GPR39, GPR88, GPRC5B, GPSM2, GRB10, GRB7, GRIK3, GRIN1, GRIN2D, GRK3, GRM8, GRSF1, GSE1, GSPT1, GSR, GSTP1, GTF2A2, GTF2B, GTF2H5, GTF2I, GTF2IRD2, GTF3C4, GTPBP10, GTPBP4, GUF1, GYG1, H2AC25, H2AZ2, H3-3A, HACD1, HACD3, HADHA, HAGHL, HAPSTR1, HAS3, HBEGF, HDAC2, HDDC2, HDGFL3, HDHD5, HECA, HECW2, HEG1, HELZ, HEMK2, HERC1, HES1, HES2, HES3, HES4, HEXD, HEXIM1, HEY1, HGH1, HGSNAT, HHIPL2, HIC1, HIC2, HINT1, HIP1, HIP1R, HIPK3, HIVEP1, HIVEP2, HK2, HLCS, HLF, HLX, HMGA1, HMGB1, HMGN1, HMGN2, HMGN4, HNF1B, HNRNPA3, HNRNPAB, HNRNPDL, HNRNPH3, HNRNPL, HNRNPR, HNRNPU, HNRNPUL1, HOMER3, HOXD1, HOXD8, HP1BP3, HPCA, HPGD, HPS5, HPSE, HRH3, HRK, HS6ST1, HS6ST3, HSD11B2, HSF2BP, HSP90AB1, HSPA4L, HSPA8, HSPA9, HSPB1, HSPD1, HTR6, HTR7, HYAL2, IARS1, ICE1, ICOSLG, IDUA, IER2, IER5, IFFO2, IFRD1, IFT140, IFT22, IFT80, IGDCC3, IGF1R, IGF2BP1, IGLON5, IGSF10, IGSF9, IKZF1, IKZF3, IL12A, IL12RB1, IL15RA, IL17D, IL17RB, IL17RD, IL4R, ILDR2, ILF3, IMMP2L, IMP3, IMP4, IMPA2, IMPDH1, INF2, ING5, INO80, INSIG2, INSR, INTS1, INTS10, IPO4, IPO7, IQSEC1, IRF2BP2, IRF2BPL, IRS1, IRX5, ISM2, ITFG2, ITGB6, ITPR3, ITPRIPL1, IVNS1ABP, JADE1, JADE2, JAG2, JAK3, JAKMIP1, JARID2, JMJD7-PLA2G4B, JPH1, JPT2, JRK, JTB, KANK1, KANSL1, KARS1, KAT14, KATNAL2, KAZN, KCMF1, KCNA2, KCNB1, KCNC3, KCNC4, KCNH3, KCNH7, KCNIP3, KCNJ4, KCNK15, KCNK2, KCNK5, KCNK9, KCNQ2, KCNQ4, KCNQ5, KCNT1, KCTD12, KCTD15, KCTD3, KDELR2, KDM1A, KDM2B, KDM3B, KEAP1, KHDRBS3, KIAA1958, KICS2, KIF13A, KIF14, KIF17, KIF1B, KIF23, KIF26A, KIF26B, KIF2A, KIRREL1, KIT, KLF11, KLF14, KLF16, KLF4, KLHL11, KLHL17, KLHL2, KLHL22, KLHL30, KLHL36, KLHL42, KMT2D, KMT5B, KNOP1, KNSTRN, KPNA4, KPNB1, KRABD5, KRAS, KREMEN2, KRI1, KRT36, KTI12, L3HYPDH, L3MBTL1, LAMA5, LAMC1, LAMC3, LAP3, LARGE2, LARP1, LARP1B, LARP7, LBH, LBHD1, LCORL, LDHA, LDHB, LDLRAD3, LEF1, LEMD2, LEPR, LETM1, LFNG, LGALSL, LGI3, LHX1, LHX4, LHX5, LHX6, LIAT1, LIF, LIG3, LIMD1, LINGO1, LINGO3, LIPK, LKAAEAR1, LMBR1, LMF1, LMNB1, LMO4, LONP1, LONRF2, LORICRIN, LPCAT1, LPIN2, LPO, LRFN1, LRFN3, LRP11, LRP12, LRP4, LRP5, LRP6, LRPAP1, LRPPRC, LRRC26, LRRC37A, LRRC8B, LRRFIP1, LRRK1, LRRTM1, LSG1, LTV1, LUC7L, LUC7L3, LY6E, LYPLA1, LYSMD2, LZTR1, MACF1, MACROD1, MAD2L1, MAFK, MANEAL, MAP2K3, MAP3K4, MAP3K5, MAP3K7, MAP3K9, MAP4, MAP4K5, MAPK1, MAPK8, MAPKAPK3, MAPRE1, MAPRE2, MARCHF11, MARCHF7, MARCKSL1, MARK1, MARVELD1, MAST1, MAT2A, MATK, MATN1, MATN4, MATR3, MBD3, MBTPS1, MCM3, MCMBP, MCRIP2, MCTP2, MCUB, MCUR1, MDGA1, MDK, MDN1, MECOM, MED15, MED9, MEF2A, MEF2D, MEIOB, MELTF, MEMO1, MET, METAP1, METAP1D, METTL1, METTL14, METTL23, METTL25B, METTL26, METTL2B, METTL8, MEX3A, MEX3D, MFF, MFHAS1, MFSD12, MFSD6, MGA, MGAT1, MGST3, MIB1, MIB2, MICAL3, MICALL1, MIER2, MIMS1, MINDY4, MIOS, MISO1, MLH3, MLLT10, MLLT6, MLYCD, MMAA, MMP11, MMP15, MMP17, MMP24, MMP28, MNT, MNX1, MOB3A, MOB3C, MOCOS, MPC1, MPHOSPH6, MPRIP, MPZL1, MRAP2, MREG, MRGBP, MRM1, MROH8, MRPL12, MRPL15, MRPL17, MRPL23, MRPL3, MRPL36, MRPL42, MRPL48, MRPS17, MRPS2, MRPS30, MRPS34, MRRF, MSH5, MSH6, MSI1, MSI2, MT1A, MTA3, MTCL1, MTCL2, MTDH, MTF1, MTF2, MTG1, MTG2, MTHFD1L, MTHFD2, MTHFD2L, MTHFS, MTMR10, MTO1, MTR, MTSS2, MTUS1, MTX2, MUC1, MUC16, MXD3, MYCL, MYL12B, MYO9A, MYO9B, MZT2B, NAA15, NAA20, NAALADL2, NAB1, NABP1, NACC2, NADK, NADSYN1, NAF1, NAGLU, NALF1, NANOS1, NANP, NAPEPLD, NASP, NAV1, NBPF14, NBPF4, NBPF6, NBPF9, NCAN, NCAPD3, NCAPH, NCBP2AS2, NCDN, NCLN, NCOR2, NCR3LG1, NCS1, NDC1, NDUFAF6, NDUFAF8, NDUFB2, NDUFS6, NECAB1, NECAB2, NEIL2, NEK3, NEK6, NELFA, NELFCD, NEUROD1, NEUROD4, NEUROG2, NFAM1, NFATC2, NFE2L3, NFIA, NFIB, NFIC, NFIX, NFKB1, NFYC, NHSL3, NIBAN2, NIFK, NIPSNAP3B, NIT2, NKAIN1, NKD2, NLE1, NLN, NMBR, NMD3, NME1, NME2, NME4, NMI, NMNAT1, NMT2, NNT, NOL7, NOL8, NOM1, NOMO1, NOP16, NOP2, NOP56, NOPCHAP1, NOS1AP, NOS2, NOTCH2, NOTCH2NLA, NOTUM, NPAS1, NPDC1, NPL, NPLOC4, NPM1, NPR1, NPTX1, NR2F1, NR2F2, NR2F6, NR3C2, NR4A2, NR4A3, NR6A1, NRARP, NRAS, NRCAM, NRF1, NRROS, NSD1, NSMAF, NSMCE4A, NSRP1, NSUN2, NT5C, NT5C3A, NT5DC3, NTMT1, NTNG2, NTRK1, NUCB2, NUCLEOLIN, NUDC, NUDCD3, NUDT3, NUDT4, NUDT5, NUFIP1, NUFIP2, NUMBL, NUP153, NUP160, NUP210, NUP50, NUP93, NUTF2, OAF, OAS3, OBSL1, OCA2, ODC1, OGDH, OGFR, OLA1, OLFM2, OLFML2B, ONECUT1, OPRD1, OPRM1, OR10V1, OR4Q3, ORAI2, OSBPL6, OSBPL9, OSMR, OXGR1, P4HB, PABPC1, PABPC4, PACS2, PACSIN3, PAICS, PAIP1, PAK1IP1, PALB2, PALD1, PALS2, PAM, PAPOLG, PAQR4, PAQR5, PAQR7, PAQR9, PARD3, PARG, PARP1, PARP12, PARP4, PASK, PAXIP1, PAXX, PBX3, PCBD1, PCBD2, PCBP2, PCGF6, PCNX1, PCOLCE2, PCSK6, PDAP1, PDCD2, PDCD2L, PDCD4, PDCD5, PDCD7, PDE1B, PDE4A, PDE4D, PDE7A, PDE9A, PDIA4, PDIA5, PDK1, PDPK1, PDSS1, PDXDC1, PDXK, PDZD7, PEBP1, PELI3, PELP1, PEMT, PEX10, PEX5, PEX6, PFKFB3, PFKL, PFKP, PFN2, PGM2, PHACTR4, PHAX, PHB2, PHC2, PHF10, PHF14, PHF19, PHF2, PHF20, PHIP, PHRF1, PHTF2, PHYKPL, PI4KB, PIEZO1, PIGO, PIGP, PIGW, PIGZ, PIK3AP1, PIK3CD, PIK3IP1, PIK3R2, PILRB, PIM3, PINX1, PIP4K2A, PISD, PITHD1, PITPNC1, PITPNM2, PIWIL4, PKDCC, PKN2, PKP2, PKP4, PLBD2, PLCB2, PLCG1, PLD6, PLEKHA3, PLEKHG2, PLEKHG3, PLEKHG4, PLEKHO1, PLK1, PLK3, PLK5, PLOD1, PLPBP, PLSCR3, PLXNA1, PLXND1, PM20D2, PMCH, PMM2, PMS1, PNMA1, PNMT, PNO1, POC5, PODXL, PODXL2, POFUT1, POGK, POGLUT1, POGLUT3, POGZ, POLE, POLE2, POLE4, POLG, POLL, POLQ, POLR1B, POLR3B, POLR3D, POM121C, POMGNT2, POMZP3, PON2, POP5, POTEG, POU2F1, POU3F1, POU3F2, POU6F1, PPA1, PPAN, PPARGC1B, PPIA, PPIAL4G, PPIF, PPIL1, PPM1B, PPM1H, PPM1K, PPP1CA, PPP1R14B, PPP1R14C, PPP1R1B, PPP1R26, PPP2R5A, PPP2R5B, PPP3CC, PPP4R1, PPRC1, PRAG1, PRAM1, PRDM10, PRDM15, PRDM2, PRDM4, PRELID1, PRELID3A, PRELID3B, PREP, PREX1, PRICKLE1, PRKAG2, PRKCA, PRKD3, PRMT1, PRMT2IP, PRMT3, PRMT5, PROCR, PRODH, PRPF19, PRPF3, PRR35, PRR7, PRRC2A, PRRT4, PRSS21, PRSS33, PRTG, PRXL2B, PSAP, PSAPL1, PSAT1, PSD, PSD2, PSEN2, PSIP1, PSKH1, PSMA1, PSMA4, PSMD14, PSMD3, PSMD7, PSME3, PSME4, PSMG2, PSMG4, PSTK, PTBP1, PTCH1, PTER, PTGFRN, PTH1R, PTH2, PTOV1, PTP4A3, PTPDC1, PTPN13, PTPN14, PTPN21, PTPRA, PTPRF, PTPRJ, PTPRM, PTPRN2, PTPRU, PTTG1, PUF60, PUM1, PUM2, PUS1, PUS7, PWP1, PXDC1, PXMP2, PYCR1, PYCR3, PYGO1, QDPR, QKI, QRFP, QSER1, QSOX2, QTGAL, QTRT1, RAB11FIP3, RAB11FIP4, RAB11FIP5, RAB1A, RAB26, RAB31, RAB33B, RAB37, RAB3IL1, RAB4A, RAB5IF, RABEPK, RABGEF1, RAD17, RAD21, RAD23B, RAD50, RAD51D, RAD9A, RAE1, RAI14, RALBP1, RALGDS, RALGPS2, RAN, RANGAP1, RAP1GAP, RAPGEF1, RAPGEFL1, RASA2, RASD2, RASGRP2, RASL10A, RASL10B, RASL11A, RASSF1, RAVER2, RBBP8, RBFA, RBFOX2, RBM15, RBM28, RBM4, RBMS1, RBPMS2, RCAN1, RCAN3, RCBTB1, RCC1, RCC2, RCL1, RCOR2, RCOR3, RDX, REL, REPIN1, RERE, REV1, REV3L, REXO4, RFTN1, RGS10, RGS14, RGS16, RGS19, RGS20, RHBDD1, RHBDF2, RHBDL3, RHNO1, RHOBTB1, RHOT1, RHOV, RHPN2, RIF1, RIMKLA, RIOX2, RLIG1, RNASEH1, RNASEH2B, RNASEH2C, RNF121, RNF125, RNF138, RNF157, RNF166, RNF170, RNF2, RNF207, RNF220, RNF4, RNF44, RNF7, RNPS1, ROBO3, RP9, RPF1, RPIA, RPL10A, RPL14, RPL18A, RPL19, RPL21, RPL22, RPL23A, RPL35, RPL36, RPL5, RPLP0, RPN1, RPP25, RPP40, RPRD1A, RPRML, RPS15A, RPS19, RPS21, RPS23, RPS28, RPS3A, RPS5, RPS6KA5, RPSA, RPUSD2, RPUSD4, RRAGC, RRAGD, RRM2, RRP1, RRP8, RRS1, RSBN1L, RSPH10B, RTN4, RTN4R, RUFY1, RUNX1T1, RWDD2B, RXRG, RXYLT1, S1PR3, SAC3D1, SACK1G, SACK1H, SACS, SAE1, SAMD11, SAPCD2, SARM1, SATB1, SAV1, SAXO5, SBDS, SCAF8, SCAP, SCARA3, SCARB2, SCARF2, SCD, SCMH1, SCN1B, SCN5A, SCOC, SCRIB, SCYL3, SDC1, SDC3, SDF2L1, SDHAF1, SDHAF4, SEC11A, SEC14L5, SEC22C, SEC24B, SEC31A, SECISBP2, SEH1L, SEL1L3, SELENOS, SELENOV, SEMA4F, SEMA5B, SEPHS1, SEPTIN3, SEPTIN5, SEPTIN7, SERF1A, SET, SETD2, SETD7, SETMAR, SETX, SEZ6L, SF1, SF3A1, SFPQ, SFSWAP, SFT2D3, SFXN4, SGK1, SGMS1, SH2B2, SH2D4A, SH2D6, SH3PXD2B, SH3RF1, SHANK2, SHB, SHC3, SHCBP1, SHISA7, SHLD2, SHROOM1, SIAH1, SIK1, SIM2, SIN3A, SINHCAF, SIX5, SKOR1, SLAIN1, SLBP, SLC10A4, SLC12A7, SLC16A1, SLC16A10, SLC16A9, SLC19A1, SLC19A2, SLC1A2, SLC20A1, SLC20A2, SLC23A2, SLC25A1, SLC25A13, SLC25A25, SLC25A33, SLC25A37, SLC25A4, SLC25A40, SLC27A2, SLC27A3, SLC29A1, SLC29A2, SLC29A4, SLC2A1, SLC2A13, SLC30A1, SLC30A10, SLC30A4, SLC33A2, SLC35B2, SLC35D1, SLC35D4, SLC35E2B, SLC35F2, SLC39A1, SLC39A14, SLC39A3, SLC39A6, SLC39A9, SLC45A3, SLC46A1, SLC5A3, SLC5A5, SLC5A6, SLC66A3, SLC6A11, SLC6A3, SLC6A9, SLC71A1, SLC8A2, SLC9A2, SLC9A5, SLC9B2, SLCO2B1, SLCO4A1, SLURP1, SLX9, SMAD1, SMAD2, SMAD5, SMAD9, SMARCA4, SMARCA5, SMARCC1, SMARCD2, SMCHD1, SMCO4, SMIM11, SMIM15, SMYD2, SMYD4, SMYD5, SNAI1, SNAP29, SNRNP40, SNRNP48, SNRNP70, SNRPD1, SNTA1, SNX13, SNX29, SNX32, SNX5, SNX9, SOBP, SOCS1, SOHLH2, SORCS3, SORT1, SOX17, SOX4, SOX6, SP3, SP5, SPATA31A5, SPATS2L, SPG21, SPG7, SPIRE1, SPIRE2, SPOUT1, SPPL2A, SPRED1, SPRED2, SPRY2, SPRYD4, SPTBN1, SPTBN2, SPTBN4, SPTY2D1, SRC, SRCIN1, SRD5A3, SREBF2, SREK1, SRF, SRL, SRM, SRP19, SRPK1, SRPK2, SRRM2, SRRM3, SRSF1, SRSF10, SRSF6, SS18, SS18L1, SSB, SSBP4, SSC4D, ST13, ST3GAL1, ST3GAL3, ST3GAL4, ST8SIA3, STAG1, STAP2, STARD7, STAT1, STAU2, STC2, STEAP3, STK10, STK17A, STK39, STMN1, STMN3, STOX1, STPG4, STT3B, STX11, STX18, STX7, STXBP6, SUB1, SUMO3, SUPT20H, SURF6, SUV39H2, SWSAP1, SYBU, SYNCRIP, SYNGR2, SYNGR3, SYNJ2, SYNRG, SYPL2, SYT15, SZT2, TAB1, TAB2, TADA1, TAF15, TAF1B, TAF4B, TAF5L, TANC1, TANGO6, TAPT1, TARBP1, TARBP2, TARS1, TARS3, TAS1R3, TBC1D14, TBC1D16, TBC1D22A, TBC1D24, TBC1D28, TBC1D31, TBC1D4, TBC1D9B, TBCB, TBKBP1, TBL1XR1, TBL2, TBR1, TBX1, TBX3, TBXAS1, TCF15, TCF3, TCF4, TCFL5, TCIRG1, TCOF1, TCP1, TDG, TDRD3, TDRD7, TEAD1, TEAD4, TEC, TENT4A, TENT4B, TERF2, TERT, TESMIN, TEX261, TEX44, TFAP4, TGFA, TGFB2, TGFB3, TGFBRAP1, TGIF1, THAP12, THAP3, THEM6, THNSL1, THOC1, THOC7, THRB, THUMPD2, TIE1, TIGD7, TIMCC, TIMM13, TIMM17A, TJP1, TKFC, TLCD1, TLCD3A, TLCD3B, TLK2, TLNRD1, TLR2, TMA16, TMC7, TMCO1, TMED3, TMEM109, TMEM117, TMEM121B, TMEM123, TMEM131L, TMEM132A, TMEM147, TMEM151B, TMEM158, TMEM168, TMEM170B, TMEM18, TMEM181, TMEM185B, TMEM192, TMEM201, TMEM243, TMEM248, TMEM25, TMEM250, TMEM263, TMEM268, TMEM38A, TMEM39B, TMEM51, TMEM54, TMEM59L, TMEM62, TMEM64, TMEM97, TMEM9B, TMSB10, TNFRSF13C, TNFRSF21, TNFRSF8, TNFRSF9, TNPO1, TNRC6C, TOB2, TOE1, TOLLIP, TOM1L1, TOMM40, TOMM5, TOP2B, TP53BP2, TP53I13, TP53TG3B, TP73, TPD52, TPM4, TPRA1, TPRN, TPT1, TRABD2A, TRAF2, TRAF3, TRAF5, TRAM1, TRAM2, TRAP1, TRAPPC10, TRERF1, TRIB1, TRIM14, TRIM24, TRIM27, TRIM28, TRIM33, TRIM35, TRIM52, TRIM65, TRIM7, TRIO, TRIP6, TRMT2A, TRMT61A, TRNP1, TRNT1, TRRAP, TSEN2, TSKU, TSPAN9, TSTD2, TTC3, TTC39C, TTC9, TTLL12, TUBB, TUBB2B, TUBB4B, TUBGCP4, TXLNA, TXN, TXNDC5, TXNRD1, TXNRD2, TYMS, U2AF2, UBA2, UBALD1, UBAP2, UBE2D3, UBE2E2, UBE2E3, UBE2F, UBE2G2, UBE2I, UBE2J1, UBE2L3, UBE2N, UBE2O, UBE2Q2, UBE2V2, UBE3C, UBE3D, UBIAD1, UBOX5, UBP1, UFSP1, UIMC1, ULBP2, ULK3, ULK4, UNC119B, UNC50, UNC5A, UNC80, UNC93B1, UNKL, UPF1, UQCR11, URB1, URB2, URI1, USF3, USO1, USP10, USP13, USP14, USP2, USP22, USP24, USP25, USP28, USP3, USP31, USP36, USP45, USP6NL, USP7, UTF1, UTP18, UTP20, UXS1, VAMP1, VARS1, VASH1, VASH2, VAV2, VCAN, VDAC1, VDR, VEGFA, VGF, VGLL4, VILL, VKORC1L1, VPS36, VPS37C, VPS54, VPS9D1, VRK1, VSNL1, VSTM2L, VSX1, VSX2, VWA5B2, VWC2L, WAC, WAPL, WDR37, WDR4, WDR45B, WDR5, WDR62, WDR74, WDR77, WEE1, WIZ, WNK2, WNT10B, WNT16, WNT2B, WNT3, WNT4, WNT5B, WRN, WTAP, WWC1, WWP2, XPC, XPO5, XPO6, XPOT, XRN2, XTBD1, XYLB, YBEY, YBX1, YDJC, YEATS2, YIF1A, YIPF4, YRDC, YTHDF2, YWHAG, YY1, ZBED4, ZBED8L, ZBTB14, ZBTB16, ZBTB18, ZBTB21, ZBTB24, ZBTB35, ZBTB47, ZBTB5, ZBTB8A, ZC3H12C, ZC3H7A, ZC3H7B, ZC3HAV1L, ZCCHC2, ZCCHC24, ZCCHC4, ZCCHC7, ZDHHC20, ZDHHC21, ZDHHC23, ZDHHC8, ZFAND3, ZFHX3, ZFP14, ZFP36L2, ZFP91, ZFPM2, ZFYVE28, ZFYVE9, ZIC5, ZKSCAN2, ZMAT3, ZMYM4, ZMYM6, ZMYND11, ZNF124, ZNF143, ZNF180, ZNF195, ZNF202, ZNF213, ZNF219, ZNF23, ZNF236, ZNF239, ZNF266, ZNF274, ZNF276, ZNF280D, ZNF296, ZNF354B, ZNF367, ZNF395, ZNF460, ZNF485, ZNF496, ZNF507, ZNF512B, ZNF521, ZNF558, ZNF565, ZNF592, ZNF593, ZNF596, ZNF598, ZNF606, ZNF607, ZNF608, ZNF618, ZNF639, ZNF644, ZNF678, ZNF680, ZNF704, ZNF71, ZNF710, ZNF718, ZNF732, ZNF74, ZNF746, ZNF766, ZNF768, ZNF771, ZNF775, ZNF777, ZNF778, ZNF786, ZNF787, ZNF800, ZNF827, ZNF839, ZNF879, ZNRF1, ZNRF3, ZP3, ZRANB1, ZSWIM2, ZSWIM5, ZSWIM8, ZZZ3
